Gene lists read by software from the paper's tables and supplementary files (Rummagene). Names were converted to human gene symbols, whatever the organism studied; row order is not kept.

Genes (9): KRT18 POU5F1 EDA KRT14 GAPDH MYC KRT77 EDAR KRT5
Column: mmr-16-03-2691.nxml--Gene_name
Caption: were calculated using the 2−∆ΔCq method (20), and the primers used are presented in **Table II**  Primers for reverse transcription-quantitative polymerase chain reactionα-SMAK77CEAK8K18EDAEDARc-MycKlf-4Oct-4K5K14GAPDH

Paper: PMC5547951
